Paper: PMC8164625
Gene lists read by software from the paper's tables and supplementary files (Rummagene). Names were converted to human gene symbols, whatever the organism studied; row order is not kept.

Column: 432_2021_Article_3597.nxml--Genes; 432_2021_3597_MOESM1_ESM.docx-3-Genes
Caption: tool. We analyzed RFS data in 255 patients for GPC1, 3, 4, 5, and 1**6**  Prognostic significance of the expression of glypicans on the relapse-free survival of breast cancer patients stratified by triple-negative statusNumber of casesGPC1GPC2GPC3GPC4GPC5GPC6
Genes (6): GPC3 GPC4 GPC5 GPC6 GPC2 GPC1

Column: 432_2021_3597_MOESM1_ESM.docx-1-GPC1
Caption: Supplementary file1 (DOCX 29 KB)
Genes (5): GPC2 GPC5 GPC4 GPC6 GPC3
